Paper: PMC8958430
Gene lists read by software from the paper's tables and supplementary files (Rummagene). Names were converted to human gene symbols, whatever the organism studied; row order is not kept.

Column: v1.xml-Table_2-Unnamed_0
Genes (11): ACTG2, CNN1, COL4A6, CSRP1, DES, KCNMB1, MYL9, PCP4, TGFB1I1, TPM2, WFDC2
